Source: Rummagene, which extracts columns of genes from supplementary tables. Genes are given as human symbols even where the study used another organism, and not in the table's order.

Genes (20): AKR1B1, ARID1A, BASP1, CA2, CPOX, EML4, FIP1L1, GUSB, IMPDH2, KRR1, LDHB, LIMS1, M6PR, NGLY1, OGT, RPL7, RPS3A, RPS7, TRIR, TUT7
Column: mmc1.docx-0-Gene_name

Genes (40): AKR7A2, ATP5F1B, ATP5MF-PTCD1, ATXN2L, CC2D1A, CHCHD2, CIRBP, DHX15, ETF1, GATB, GOLGA2, HK3, INPPL1, KHSRP, KRT5, LEMD3, LMNA, LRPAP1, MRPL21, NBEAL2, PGLS, PHB1, PRKDC, PTPRE, RAB3GAP2, RALY, RIOX1, RNF13, SERPINB6, SMCR8, SNAP23, STAT1, THOP1, TMED8, TPM4, TRAPPC10, UBLCP1, VCL, WASHC5, XPO1
Column: mmc2.docx-0-Gene_name

Paper: PMC12226137
